Gene lists read by software from the paper's tables and supplementary files (Rummagene). Names were converted to human gene symbols, whatever the organism studied; row order is not kept.

Genes (37): BACH2, CCDC66, CCT4, CEMIP, EIF3I, EIF6, FAM120B, FAT1, FN1, FNDC3B, FOXM1, ITCH, LDLR, NCOR2, NEURL4, NRIP1, NUP214, PI4KA, PRKCI, PRMT5, PSD3, PUM1, RAPGEF5, RASSF2, RPS28, RTN1, RUNX1, SH2B3, SMURF2, SSU72, TIAM1, TMEM222, TP53, USP22, VANGL1, WDR27, ZFR
Column: MCO2-6-e70079.nxml-TABLE_1-Gene_symbol

Genes (16): BACH2, BNC2, DAG1, FN1, FNDC3B, GABRB2, HEATR5A, IPCEF1, LRRK2, MAN1A2, MB, NARS1, PSD3, RAPGEF5, SLC26A7, TTN
Column: MCO2-6-e70079.nxml-TABLE_2-Gene_symbol

Genes (14): BACH2, CCDC66, DAG1, FNDC3B, HEATR5A, ITCH, LDLR, NEURL4, PRKCI, PUM1, RTN1, TMEM222, USP22, ZFR
Column: MCO2-6-e70079.nxml-TABLE_3-Gene_symbol

Paper: PMC11788016
